Paper: PMC2323237
Source: Rummagene, which extracts columns of genes from supplementary tables. Genes are given as human symbols even where the study used another organism, and not in the table's order.

Column: gb-2007-8-7-r151.nxml--Named_transcripts
Caption: aligned exclusively with other subtelomeric DNA sequences (detailed in Additional data file 48). The **1**  Large subtelomere-specific dupliconsSim to protein phosphatase 1 inhibitor subunit 2OR4F3, OR4F4, OR4F5, OR4F29, OR4F21, OR4F16, OR4F17, C6orf88Sim to RPL23AP7RYD5DUX4TUBB4qFBXO25IL9RIQSEC3
Genes (5): SCGB1C1 IL9R FBXO25 IQSEC3 DUX4
